Paper: PMC7419048
Gene lists read by software from the paper's tables and supplementary files (Rummagene). Names were converted to human gene symbols, whatever the organism studied; row order is not kept.

Column: CAS-111-3057-s007.xlsx-SupTable_S7-Table_S6_Genes_whose_expression_is_altered_markedly_and_commonly_in_PDAC_cells_in_response_to_IFNγ_stimulation
Caption: as well as genes encoding immune checkpoint and co–stimulatory molecules (Figure 4B and Table **S6**)  Table S6  Click here for additional data file
Genes (235): SOCS3 RNF24 TRANK1 MX1 GSAP MAJIN CFH CCDC194 CIMAP1B GRIP2 CLIC2 NCF1 BCL2L14 EPSTI1 MYBPC2 LGALS9C IFI44L HLA-DMA CSAG1 TENT5C TEX29 BATF2 PLAAT4 SERPING1 OAS2 GBP4 IFI35 APOL2 OR52E8 HLA-DOB TTLL6 USP18 VAMP5 CD274 HLA-DQA2 CD53 NOS2 BCO1 IFI16 DTX3L ISG20 C4A HEG1 TRIM22 CCL25 HERC6 DDX60 SLC51B APOL3 LAP3 GSDMB SP140 SECTM1 LGALS9 RIGI DUOXA2 HAPLN3 RNF112 IFIT3 CTSS SOCS1 GBP1 NLRC5 ACE2 CFHR3 RIPK2 IFI30 SEC16B HLA-DRB4 TAP1 C3 IFITM2 DUOX2 LIFR UBA7 IFIT2 CYP21A2 PLA1A SP100 C16orf82 BCL2A1 IL2RB CD38 ST6GALNAC2 IFI27 IDO1 REC8 PATL2 TMEM140 CMPK2 IL18BP CASP1 RNF213 HLA-DRA SSC5D TRIM40 BATF3 CX3CL1 CXCL10 SP140L FLT3LG APOL6 VSNL1 C1orf167 CHAC1 SYNPO2 HLA-DPB1 CLIC5 ANKRD65 IFI6 IFIT1 CXCL9 WARS1 TRIM15 BTN3A1 SP110 OAS3 HLA-DRB5 ICAM1 FLRT1 BTN2A2 TLR3 APOL1 PARP9 IGFLR1 FBXO6 IDO2 HLA-G GRAMD1B HLA-B HLA-DMB PARP14 SAMD9L LAMP3 BST2 P2RX7 GBP3 IL12A ACSM1 TAP2 PARP12 HLA-C C1S EXOC3L4 HLA-DQA1 IFITM3 NNMT AIM2 AKAP14 IL32 STAT1 SAMHD1 KLHDC7B ISG15 IRF9 MUC13 RALYL HLA-A IRF1 IFIT5 APOL4 TNFSF10 UBE2L6 FAP ZNF114 CIITA RTP4 GBP5 CXCL11 CLC GBP2 UBD HLA-DPA1 CSF1R CTSO IFITM1 FCGR2C FAM167B ZBP1 FCGR2A PML ACP5 RNF150 DDO IFI44 RASGRP3 JSRP1 ETV7 RSAD2 HLA-F SEPTIN4 C1R CFB LYPD5 CSMD1 SOD2 CD7 ICAM4 IQSEC3 HLA-DRB1 XAF1 IFIH1 HLA-DOA JAK2 IFIT1B IL12RB1 CAND2 ACKR4 SLC15A3 NUPR1 HLA-DQB2 PLXDC1 IL15RA CD74 TRIM21 C4B IRF8 CARD16 EXOC3L1 TNFSF13B WDR25 ASS1 DHRS2 PRRT2 HLA-E C2 PSMB9 GIMAP2 MMP25 APOBEC3A HLA-DQB1 P2RY8 CXorf65 PSMB8 PLAAT2

Column: CAS-111-3057-s004.xls-Sheet1-Table_S3_Primer_sequences_and_Universal_Probe_Library_probes_for_RT-qPCR
Caption: sequences of the primers and respective Universal Probe Library probes are given in Table **S3**  Table S3  Click here for additional data file
Genes (14): CD4 FOXP3 CD86 IL13 PDCD1LG2 GATA3 CD8A CD80 CD274 TBX21 ARG2 IL17A IL6 ACTB
